Paper: PMC2574517
Source: Rummagene, which extracts columns of genes from supplementary tables. Genes are given as human symbols even where the study used another organism, and not in the table's order.

Column: pone.0003650.s001.xls-Table_S1-Gene
Caption: sequence in each ChIP (expressed as % of input chromatin) is given in Supplementary **Table S1**  Genomic coordinates, PCR primers and qChIP data. The columns are defined by the following headings: Amplicon#: Each PCR amplicons is identified by the reference number of its 5′ primer in our laboratory database. X-axis Fig. 1– 6: Numbering of each locus/amplicon on the X-axis of all bar-graphs in figures 1– 6. These numbers correspond to increasing Myc binding, determined by the qChIP values in column Myc (−tet). Order Fig. 8: The number indicated the order of appearance of each locus in the clustering analysis of Fig. 8. Chr, Start, End: chromosomal coordinates of each PCR amplicon. Forward, Reverse: sequences of the corresponding PCR primers. Amplicon Seq, Length: sequence and length of each amplicon. Gene: name of the gene. For bi-directional promoters, the two genes are named. mRNA: Variation in mRNA levels for each gene. For bi-directional promoters, the data refer to the first gene listed. Data are represented as the ratio of mRNA levels in the two experimental conditions (−/+tet) normalized to 18S levels. ND: mRNA not detected (in either −tet or +tet). na: mRNA not addressed. All other columns: The numbers show qChIP data (expressed as % of input chromatin) for each protein or histone mark analyzed (indicated in the heading) with or without tetracylin (+tet, −tet).(0.27 MB XLS)  Click here for additional data file
Genes (85): ACE, ACHE, ACTG1, ADH1B, ADRA2C, AKR1A1, ALOX15, AMPD2, AMY2A, APBA1, APC, APP, ATF4, ATP1B3, BBC3, BLK, CASP8, CBS, CCND2, CD79B, CDK10, CDK4, CEACAM5, CETP, CKMT2, CR2, CXCL2, DKC1, EIF4E, FOSL1, G0S2, HES1, HNRNPA2B1, HOXD13, HSP90AA1, IFRD2, IL13, IRF2, ITGA6, KL, KLK3, LIPC, MEN1, MLANA, MMP12, MSMB, MVP, NME1, NUCLEOLIN, NUDT1, PCBP4, PDE6B, PDGFB, PHB1, PI3, PLK1, PLS3, POLR3D, PPID, PRSS8, QDPR, RET, RGS2, RHOG, RPL19, RPL27A, RPS15, SERPINE2, SIGMAR1, SIM2, SMAD7, SURF6, TCF7, TEX12, THBS2, TNFRSF8, TOP1, TP53I3, TXN, TYRP1, UBA52, VCAM1, WEE1, ZBTB16, ZNF74
